Paper: PMC11962696
Gene lists read by software from the paper's tables and supplementary files (Rummagene). Names were converted to human gene symbols, whatever the organism studied; row order is not kept.

Column: CEO-53-260.nxml-TABLE_1-Process
Genes (19): ARR3, CNGA1, CNGA3, CNGB1, CNGB3, GNAT1, GNAT2, GNB3, GUCA1A, OPN1SW, PDE6A, PDE6B, PDE6C, PDE6G, PDE6H, RGS9, RGS9BP, SAG, SLC24A1

Column: CEO-53-260.nxml-TABLE_2-Gene
Genes (5): CNGA3, CNGB3, GUCY2D, PDE6B, RHO

Column: CEO-53-260.nxml-TABLE_3-Gene
Genes (6): CNGA1, CNGA3, CNGB3, GUCY2D, PDE6A, PDE6B
